Paper: PMC7963414
Source: Rummagene, which extracts columns of genes from supplementary tables. Genes are given as human symbols even where the study used another organism, and not in the table's order.

Column: MGG3-9-e1562-s001.doc-1-Supplementary_Table_2_Best_candidate_genes_after_selecting_variants_by_ClinVar_Phenotypes
Caption: Summary results of WES are reported in Table **S1**  Table S1‐S3‐Fig S1  Click here for additional data file
Genes (5): BBS9, BMPER, DCLRE1C, DTNA, PURA
